Paper: PMC11183189
Source: Rummagene, which extracts columns of genes from supplementary tables. Genes are given as human symbols even where the study used another organism, and not in the table's order.

Column: IMT2-3-e183-s002.xlsx-Supplemenatry_Table_10-Unnamed_19
Genes (10): CNPY3 CPS1 CSF2 IL3 IQSEC3 PEMT PEX39 SLC22A5 SLC6A12 SLC6A13

Column: IMT2-3-e183-s002.xlsx-Supplemenatry_Table_10-Unnamed_20
Genes (7): CSF2 GNMT KDM5A PTCRA SLC16A9 SLC6A12 SLC6A13

Column: IMT2-3-e183-s002.xlsx-Supplemenatry_Table_10-Unnamed_21
Genes (23): B4GALNT3 CCDC77 CDC42SE2 CNPY3 CPS1 DMGDH HOMER1 IGF2R JMY KDM5A MRLN P4HA2 PEMT PEX6 PPP2R5D RAI1 RAPGEF6 SLC16A9 SLC22A1 SLC22A4 SLC22A5 SLC6A12 SLC6A13

Column: IMT2-3-e183-s002.xlsx-Supplementary_Table_12-Unnamed_1; IMT2-3-e183-s002.xlsx-Supplementary_Table_12-Unnamed_10
Genes (31): ACSL6 B4GALNT3 BBOX1 BHMT BHMT2 CCDC6 CCDC77 CDC42SE2 CNPY3 CSF2 DMGDH FNIP1 GNMT HINT1 IGF2R IQSEC3 JMY KDM5A LYRM7 P4HA2 PDLIM4 PEMT PEX6 RAPGEF6 SLC16A9 SLC22A1 SLC22A4 SLC22A5 SLC25A48 SLC6A12 SLC6A13
